Paper: PMC8520724
Source: Rummagene, which extracts columns of genes from supplementary tables. Genes are given as human symbols even where the study used another organism, and not in the table's order.

Column: ACEL-20-e13491-s001.docx-4-Gene_names
Caption: that the NAD+/NADH ratio did not differ between the control and AMA groups (Figure **S1**)  Supplementary Material  Click here for additional data file
Genes (71): ALB, ATP5F1A, BCLAF1, CD44, CFL1, CORO1C, CP, DCD, DDX1, DDX39A, DDX3Y, DDX5, EEF1A1, EEF1G, EIF4A1, EWSR1, FBL, FUS, GAPDH, H4C1, HAO2, HBA1, HBD, HNRNPD, HNRNPH1, HNRNPK, HNRNPR, HNRNPU, HNRNPUL2, HSP90AB1, HSPA8, HSPD1, IGLL5, KHDRBS1, KRT14, KRT5, LIMA1, LSM4, LTF, LYZ, MME, MYH14, MYL12A, MYL6, MYO18A, MYO1C, NONO, NUCLEOLIN, PHB1, PKM, RBMX, RPL13, RTCB, S100A8, S100A9, SET, SFPQ, SYNCRIP, TAF15, TPM2, TPM4, TRIM21, TSLIG3A, TUBA1C, TUBB, TUBB4B, TXN, U2AF2, UBC, VIM, ZBTB49

Column: ACEL-20-e13491-s001.docx-5-Gene_names
Caption: that the NAD+/NADH ratio did not differ between the control and AMA groups (Figure **S1**)  Supplementary Material  Click here for additional data file
Genes (52): ABCA1, ACIN1, ACTA2, ACTN1, ACTN4, CORO1C, CP, CYP11A1, DBN1, DCD, EEF1A1, EFL1, EWSR1, GSN, H3-5, HBA1, HBD, HNRNPH1, HNRNPR, HNRNPU, HSD3B1, HSP90AB1, HSPA5, HSPB1, KRT5, LUC7L2, MVP, MYL12A, MYL6, MYO1D, NONO, PLEC, PSG5, RCN1, RPL27A, RPS9, SCIN, SERPINA12, SERPINC1, SFPQ, SHQ1, SLC2A1, SYNCRIP, TAF15, TGM2, TPM3, TPM4, TRIM21, TUBA1C, TUBB, VIM, ZBTB49
